Paper: PMC5696173
Source: Rummagene, which extracts columns of genes from supplementary tables. Genes are given as human symbols even where the study used another organism, and not in the table's order.

Column: oncotarget-08-92183-s002.docx-0-Symbol
Caption: activation on NK cells. By PCR array, 84 genes of the TLR signaling pathway (**Supplementary Table 3**)
Genes (42): IL2 IRAK4 IFNB1 ELK1 BTK CD180 IRAK2 IRF3 IL1A IL1B EIF2AK2 JUN IRF1 MAP2K3 CLEC4E CSF2 CXCL10 CSF3 IFNG HSPA1A HRAS CCL2 IL10 CD86 IRAK1 HMGB1 IL12A IFNA1 CHUK IL6 IKBKB LY86 CXCL8 FOS CD14 HSPD1 ECSIT CASP8 LY96 LTA FADD CD80

Column: oncotarget-08-92183-s002.docx-0-Symbol_1
Caption: activation on NK cells. By PCR array, 84 genes of the TLR signaling pathway (**Supplementary Table 3**)
Genes (42): NR2C2 TRAF6 PPARA TNFRSF1A TAB1 MAPK8 TLR1 MYD88 TLR8 TOLLIP TLR10 TICAM2 TLR9 UBE2N TLR3 PELI1 TBK1 NFKBIL1 RELA TLR5 PRKRA TLR4 TLR2 MAP4K4 SARM1 SIGIRR MAP2K4 RIPK2 NFRKB NFKBIA PTGS2 NFKB2 TNF TIRAP NFKB1 REL MAP3K7 MAPK8IP3 TLR6 MAP3K1 TLR7 TICAM1
